Paper: PMC6673658
Gene lists read by software from the paper's tables and supplementary files (Rummagene). Names were converted to human gene symbols, whatever the organism studied; row order is not kept.

Column: v1.xml-TABLE_I-Gene
Genes (8): CDH11, DMP1, SPP1, MMP9, LOX, SMAD1, VEGFA, MMP2
